Paper: PMC4924746
Gene lists read by software from the paper's tables and supplementary files (Rummagene). Names were converted to human gene symbols, whatever the organism studied; row order is not kept.

Column: oncotarget-07-14708-s002.xls-Table_S1-Gene_Name
Caption: identified 239 probe sets corresponding to 205 genes that were overexpressed in SUM159T cells (**Supplementary Table S1**)
Genes (180): ACKR1 ALDH7A1 ANGPT1 ANKDD1A ANXA3 APCDD1L ARL4A ATP6V0E2 BCHE BGN C1QTNF1 CABLES1 CARMIL1 CATSPER1 CCBE1 CCDC80 CCN4 CDA CDC42EP3 CDH18 CDH6 CIDEC CNRIP1 COL18A1 COL1A1 COL5A1 COL5A2 COL6A1 COL6A2 COL6A3 COLGALT2 CPA4 CRISPLD2 CRYAB CSPG4 CTAG2 CXXC5 CYP4B1 DAB2 DDR2 DIO2 DKK1 EFNB2 ENPP2 EPHA3 EPSTI1 EVA1A F2RL3 FABP4 FBXO32 FGF18 FSTL1 GAGE1 GAGE10 GAGE12B GAGE12C GAGE12D GAGE12E GAGE12F GAGE12G GAGE12H GAGE12I GAGE12J GAGE2A GAGE2B GAGE2C GAGE2E GAGE4 GAGE5 GAGE6 GAGE7 GAGE8 GAS6 GLI2 GRAMD2B GSPT2 GSTM1 GSTM2 HBEGF HS3ST3A1 IGFBP3 IP6K3 ITGA10 ITGA11 JAZF1 KCNG4 KCNIP3 KCNS3 KITLG KLHL9 KRT81 KRT86 KRTAP10-12 LACTB LGALS3 LMCD1 LOXL1 LPAR1 MAGEB2 MAGEB6B MAP1B MGLL MGP MID1IP1 MLPH MSTN MYEOV MYLK MYO1C NAA11 NKD2 NLRP9 NOTCH3 NPTX2 NRG1 OLFML2A PAGE1 PAGE2 PAGE2B PAGE5 PARM1 PCOLCE PDGFC PDGFRA PDGFRB PEG10 PKNOX2 PLAC8 PLAC9 PLEKHF1 PLOD2 PLPP3 PLPP4 PMP22 POLN POU5F1B PPM1H PRRX1 PTGR1 PTPN22 PTPRR PTX3 RCAN1 RELN RGS7 RNF150 RPRML S100A4 SCARA3 SCG5 SCN9A SERPINE1 SLC43A3 SLC44A2 SLC45A1 SLC6A15 SLC9D1 SLFN11 SPANXB1 SPANXC SPANXN3 SSX1 STOM SULT1E1 TENT5B TIMP2 TIPE3 TM4SF1 TMEFF2 TMEM204 TMEM255B TMEM44 TMEM45A TWIST1 VASN VCAN WFDC13 XAGE2 ZNF239 ZNF365
